Paper: PMC3160420
Gene lists read by software from the paper's tables and supplementary files (Rummagene). Names were converted to human gene symbols, whatever the organism studied; row order is not kept.

Column: 1471-2164-12-353.nxml--All; 1471-2164-12-353-S4.XLS-Venn_diagram_genes-All_clusters
Caption: disease list, indicating that this is a strong signal of functional importance (Additional file **1**)  Lists of unique genes contributing to the immune clustersGeneICAM1IRF6CD69RELTNFRSF4RELAEDC4CD58TNFRSF18CD83TNFRSF9IL17CCD5CD70DPP4NFATC2TRAF2CREB1...
Genes (14): IRF5 PSMB9 PSMB8 CD40 NFKBIA CXCL10 IFIH1 IRF1 TAP1 STAT1 IL7R NOD2 HLA-A FAS

Column: 1471-2164-12-353.nxml--Both_IRF_Stat1_Cutl1; 1471-2164-12-353-S4.XLS-Venn_diagram_genes-Both_NF-KappaB_Rel_clusters
Genes (16): CD86 TRADD IL1RN CD4 TGFB1 PTGS1 AKT1 NFKBIB CXCL5 LTB ITGAM LTA MIF IL2RA TNFRSF1B TNF

Column: 1471-2164-12-353.nxml--Both_GO; 1471-2164-12-353-S4.XLS-Venn_diagram_genes-Both_IRF_Stat1_Cutl1_clusters
Genes (19): CASP1 TNFSF13B TLR3 MX1 CCL2 IL6 TRIM21 HLA-DRB1 SOCS1 IL2 HLA-DMA CCR5 TLR4 STAT5A CTLA4 TLR1 CCL21 IFNB1 NOD1

Column: 1471-2164-12-353.nxml--Unnamed_6; 1471-2164-12-353-S4.XLS-Venn_diagram_genes-Both_disease_clusters
Genes (17): PAX2 COL6A1 DDAH2 NFKBIZ RXRB VDR VEGFA RUNX3 CCND1 RUNX1 PLAU HIF1A NOD2 HLA-B HLA-C CYBA CYP27B1

Column: 1471-2164-12-353.nxml--Unnamed_8; 1471-2164-12-353-S4.XLS-Venn_diagram_genes-Both_GO_clusters
Genes (16): RELB FLT3LG B2M PER1 LCK MYD88 IL27 CSF1 BIRC3 TAPBP CD27 TNFSF13 IRF2 PTPN6 PTMA STAT3

Column: 1471-2164-12-353.nxml--Unnamed_10
Genes (18): CD58 CD69 REL TNFRSF9 CREB1 CD70 EDC4 NFATC2 DPP4 CD83 ICAM1 IRF6 RELA IL17C TNFRSF4 TRAF2 TNFRSF18 CD5

Column: 1471-2164-12-353-S4.XLS-Venn_diagram_genes-I_II_Disease_I_GO
Caption: that are unique for selected combinations of the four immune-related clusters analyzed (see Figure **4**)  Additional file 4Gene listings for immunology example. Listings of all the genes of the immunology clusters in the differential disease regulome and the Gene Ontology regulome, sorted on their hit rate. The genes indicated in the different sections of the Venn diagram in Figure 4 are also detailed here  Click here for file
Genes (6): TRAF1 CISH TNFAIP3 VEGFA NFKB1 PDCD1

Column: 1471-2164-12-353-S4.XLS-Venn_diagram_genes-NF-KappaB_Rel_cluster_Disease
Genes (40): PARP1 TPI1 FGF1 ARHGAP45 LST1 FAM167A EGR2 NRAS BDNF PGC GSTP1 TPMT IGF1R NFKBIE AIRE ERCC2 XRCC1 CYSLTR1 IFNGR2 ADORA2A NOTCH4 IL4R NAT9 IL12B TNFAIP1 ADA AGER BRAF HFE TCF7 SH2B3 RARG HSPA1L DUOX2 CRHR1 ITGB3 TNFRSF11B SERPINA1 COL11A2 PROZ

Column: 1471-2164-12-353-S4.XLS-Venn_diagram_genes-IRF_Stat1_Cutl1_cluster_Disease
Genes (43): BAK1 APOE IL18R1 IL12RB1 PTPN22 PON1 HLA-G DDR1 IL6R ANKH CALCA ALOX5AP IFNAR1 TNFSF15 CDKAL1 LMAN1 IL2RB MCL1 CCR2 BANK1 UCP2 ALOXE3 SP110 CEACAM6 IFNGR1 ERAP2 MEFV GNAS MSX2 IL5RA IL1R1 GNL1 SOD2 NOD1 ACP1 TLR8 CLEC16A IL1RAP NLRP3 P2RX7 CDK6 PRR3 APEX1

Column: 1471-2164-12-353-S4.XLS-Venn_diagram_genes-NF-KappaB_Rel_cluster_GO
Genes (46): REL IRF8 CD69 DPP4 CFLAR IL6ST PDLIM7 TRAF2 ISYNA1 KLRK1 CREB1 NFATC1 IL17C PDE4A PAX5 TRIM63 MAPK14 GPR132 TNFRSF18 EGR1 CXCR5 CXCL1 PDCD1LG2 ICAM1 CD70 IRF6 CD83 EPHB2 MAP2K3 IL16 MYB ERCC8 TRAF3 TNFRSF4 CD5 FGR CD58 IRF3 IKBKE IL11 JUNB EDC4 NFATC2 SOCS3 RELA TNFRSF9

Column: 1471-2164-12-353-S4.XLS-Venn_diagram_genes-IRF_Stat1_cluster_GO
Genes (46): PIK3CG IRS1 IRF7 NR3C2 CD38 TFAP2A ISG20 ITGA4 PIK3CA FOXP3 EIF2AK2 PSMB10 TNFSF10 CD74 CD274 UNK CXCR4 BCL6 FYN PTGER4 HSPA8 ITGB2 CCR4 CD44 ISG15 TBX21 FOXP1 IL15 IL7 RFX5 CCL3 TFRC CIITA PCNA IL3 TNFRSF13C PMEL LY75 CD2BP2 DHX58 CDKN1B PRDM1 PARP9 NR4A2 SCARB2 ANXA6

Column: 1471-2164-12-353-S4.XLS-All_genes-NF-KappaB_Rel_cluster_Disease
Genes (150): ERAP1 NFKBIZ FAS AHR TCF7 CHST12 CCL1 IL7R NOD2 TPI1 LTB NFKBIA RARA PDCD1 COL6A1 CD40 CYSLTR1 MMEL1 IFNGR2 CCL21 TPMT PSMB8 CISH TBXA2R STAT6 BDNF RARG NAT9 IL1RN CRHR1 TNFRSF14 NOTCH1 PLAU HLA-A RET CYP27B1 COL11A2 CXCL2 LTA GDNF IL21R PARP1 IL12B JAK3 HFE IL19 CHST11 HLA-C TAP1 HLA-B PGC TRADD CD4 PLAUR STAT1 FAM167A ITGB3 BRAF IFIH1 GATA2 TAP2 CD58 TNFAIP1 CDKN2A TNF IL4R NFKBIB MAP3K8 ERCC2 CYBA LMNA SERPINA1 TRIM5 IL23A SNAPC4 NRAS ALOXE3 IGF1R MYD88 TNFRSF6B IL2RA ARHGAP45 EGR2 VEGFA PTGS1 ALDH1B1 IRF1 CD86 IL17RE ADA HIF1A TNFRSF1B CX3CL1 MYH9 DDAH2 ALOX5AP RUNX1 RUNX3 ITGAM CCND1 TRAF1 SIM2 ITPKC CLOCK NR3C1 STAT3 TNFAIP3 IL16 FZD5 MAN1B1 LST1 TGFB1 VDR PAX2 PROZ DNMT3B RXRB DUOX2 LPIN1 SERPINH1 MATN1 NFKBIE CXCL5 ADORA2A GSTP1 HSPA1L AGER AIRE NFKB2 AKT1 XRCC1 ENG TNFRSF11B CXCL10 ZNF148 CARD8 MIF IRF5 JAK1 CLEC16A CDK6 PSMB9 TNIP1 NFKB1 GFRA1 FGF1 NOTCH4 LAG3 MUC1 SH2B3

Column: 1471-2164-12-353-S4.XLS-All_genes-IRF_Stat1_Cutl1_cluster_Disease
Genes (180): HLA-DMA TLR3 NFKB1 CCND1 MCL1 TRAF1 TIMD4 DDAH2 P2RX7 PRRC2A IL2RB TRIM5 DCLRE1C IL12RB1 CHST11 HIF1A FGL2 CYBA TNFAIP3 PAX2 IGF1 CYP27B1 FOXP3 VDR IL13RA2 CAMK2D CSNK1D PRKCQ IL20RA SOD2 APEX1 EDN1 MEFV PLAU PSMB9 PDCD1 APOE GHSR SOCS1 PFKFB1 TLR8 CCL3 IRS2 ITGA4 NOD2 CCR5 IL3 ZNF148 CASP1 PPP1R14C RUNX1 CCL21 CTLA4 MYD88 CARD11 TNFSF4 TNFSF13B TNFSF11 ERBB3 PPARGC1A CDKN2A RUNX3 AIF1 HLA-G TRIM21 IRF5 NLRP3 TRIM22 TLR1 CD40 HPSE TIMP4 STAT3 IFIH1 NR3C1 IL22RA1 IL19 LAG3 IL1R1 TLR4 RIGI CISH CX3CL1 BCL2A1 TBX21 HBE1 SIGIRR NFKBIZ RNASEL SH2B3 TAP2 STAT6 CEACAM6 HLA-DRB1 PTPN22 PRR3 ERAP1 ABHD16A WNT5A TNFSF15 MTNR1B NFKBIE GRAP2 OGG1 CCR2 IL7R KIAA1217 IL5RA IL2 F13A1 TAP1 IL21R ANKH LMAN1 SP110 CD4 CARD8 TCF7 CDK6 NOD1 UCP2 MGST2 CIITA FCER2 IRF1 CALM1 IFNGR1 PSMB8 IL1RAP DDR1 ACP1 CXCL10 ADORA3 IFNB1 MX1 CXCR4 ALOX5AP BANK1 CALCA TNPO3 CCL2 STAT5A OASL BAK1 HLA-B IL18R1 SMAD6 ICOS ABCA1 WAS MSX2 ERAP2 ALOXE3 PON1 GHRL CLEC16A GATA2 NFKBIA CDKAL1 SOD1 S100A2 IFNAR1 HLA-C AKT1 STAT1 HLA-A COL6A1 TNIP1 VEGFA IL15 GNAS IL6 FAS CES2 FZD5 RXRB NR1H2 GNL1 COL11A2 IL6R

Column: 1471-2164-12-353-S4.XLS-All_genes-NF-KappaB_Rel_cluster_GO
Genes (439): NR4A1 IFIT3 MIF STAT3 AIRE SP1 LGALS3 FAS SLC25A18 PDE4A NFKB1 MAG MAP3K14 EGR2 PSMB8 BCL3 SMAD7 ERAP1 PPP3CA AGPAT1 PDE4DIP EPB41 ICAM1 EFNA1 CFLAR NOD2 HCST SEMA3B SHH CXCL5 BTRC TNFRSF25 KLRK1 PSMB9 MYD88 FOXP1 RASSF1 PAK4 PIK3CD TNIP1 NTRK1 SEMA4A CCR10 PTHLH PTGER1 GATA4 NOTCH4 ICAM2 RASSF5 TSC22D3 SERPINH1 SMPD2 STAT6 CANX CYLD IRF1 CKAP4 IL17C CYSLTR1 REV3L USF1 PAOX PDLIM7 SOCS3 ABCB9 H2AX CD3D IKBKB KLF6 TNFAIP3 REL ERN1 ORAI1 COL6A1 PLAU ECE1 PLTP AFF3 CYBA CD27 RUNX3 PDCD1 DCXR NFKBIE PPARGC1B TCEA2 MAP3K1 SNCB ERCC2 HLA-A STXBP3 NANP TNFRSF6B HSP90B1 PTGS1 EOMES CCND2 CYP27B1 CD83 FOSB ILK TYROBP IL1RN IFIH1 CXCL1 MYB SLC25A22 PTGER4 NBPF1 RACK1 TNFRSF14 RXRB POLDIP3 B2M CDK4 CDC37 PDCD1LG2 EDC4 NFKBIB TNF IL7R PRDX2 SRSF2 SERPINB9 EPHB2 FUT8 FGR TNFSF13 TMEM201 PSME3 LAMTOR2 IL12B DRD4 ITGAM PARK7 FDXR CXCL3 UBD PDGFB CRY2 MPRIP NFYA CDK9 HSP90AA1 CTSS HIVEP2 SP2 IRF8 OTP NCAPG2 PLP1 MEN1 CRTC2 FOSL1 GPR132 SPAG1 ATN1 NR4A2 CASP6 INHBB UBE2L6 BCL9 IRS1 HLA-B IKBKE SKAP1 DNAH1 TNFRSF12A CISH TSHR TBC1D1 TSC2 TRAF1 PAFAH1B1 SEC62 IL32 TRAF2 CD55 IRF2 COL11A2 XRCC1 HAMP DIABLO CDKN2C BIRC3 FYN CSF1 CREBBP RHOF IL2RA TRAF4 IL11 TAP2 ELF3 DUSP28 VDAC1 NFATC1 PARP1 ZFP36 ISYNA1 ALCAM CXCL6 TNFRSF1B IRF6 BDNF PNKD TNIP3 ZBTB16 TMPO AGER DISC1 FGF1 MR1 IL27 TRADD PLCG1 RAB27A MAP2K3 CD58 GRK3 CXCL10 RARA ZAP70 CCND1 NECTIN1 PRG2 NSFL1C SH2D3C ZC3H12A UNC13D RNASEK NFKBID EIF4G2 PTGDS MVD PIBF1 LTB ZMYND10 DLX2 RELA FBL DAXX RTEL1 SEPSECS TRIM69 LSP1 STAG1 TUBGCP2 TCIRG1 PIM1 RAC2 PLAUR ERCC8 ETV6 OGFR PER1 GSTP1 SIRT1 GDNF HLA-C LSM2 CD4 RIPK3 TBP KSR1 SRF SREBF1 CD40 FLNA GALNT6 HIF1A PAWR CAMK2G RPS6KA1 UNC5A GATA3 NSD2 GSK3B CACNB3 CD70 CD69 CXCL2 DPP4 IL16 S1PR4 TNFRSF18 MAP4K4 CD37 CCL21 DAD1 HFE JAK1 NXT1 IL27RA TNFRSF9 GADD45B PAX5 CDKN2A CX3CL1 LAG3 NTRK3 IRF5 VIM MAP3K11 PDGFRA MSN DCTN3 MLLT10 TGFB1 LRP2 RUNX1 USF2 ESAM AHR PIDD1 CDK5R2 SMPD1 EBAG9 ELOB MAL S1PR2 CD300A LY6E VEGFA ACTB ZFPM1 CCL25 CDK13 HSPA1A TRAF3 BATF NFKB2 LTA CD86 DHX58 PTPN6 MSMP ACKR3 ALOX5AP NGFR NFKBIA HDC SERPINA4 TUSC2 AKT1 JAK3 SNCG NFATC2 SPATA2 TRPV3 CSK FLT3LG IL4R MAZ LCK MAPK11 TAP1 IRF3 NDUFA2 TAPBP S100A6 MAPK12 EHD1 ALG1 PGF HLA-DMB AMH EDAR PACS1 ITGA5 PLEKHF1 BRAF TNFRSF11B IL23A TNFRSF4 STAT1 MAP3K8 PTMA DUSP2 BCL6 CARD8 PSME2 RET STMN1 RPS6KA3 CORO7 FGF8 PTPN7 CIP2A RELB CKLF CCND3 ZNRD2 TRIM63 IL19 CHI3L2 DMPK SLC19A1 RTN2 MUC1 EGR1 CD5 SLC52A1 IER3 ATXN1 NR3C1 CFL1 SLC36A2 HIVEP1 ANKRA2 ADA PTGES CXCR5 GABARAP DAPP1 ITM2B JUNB VCAN CREB1 JUND TOLLIP ICOSLG ART3 NRAS EIF4E TSPAN4 CXCL16 SERPINA1 NFKBIZ MAPK14 GBA1 WDR26 IL6ST TIFA FHL3 CCL1 LMNA NOTCH1 CRADD

Column: 1471-2164-12-353-S4.XLS-All_genes-IRF_Stat1_cluster_GO
Genes (290): MED25 RASA1 SOD2 ITGB2 CHI3L2 PTCH1 IL6R EOMES ECE1 LRP2 ERAP1 HSPA1B PAX5 LY6E CCR5 TNFSF11 MEFV ABCD1 IL7 ADM PCNA CCL21 TLR1 KRIT1 KMT2A ACTN4 CCRL2 TAP2 GFI1 MX2 GLUL GBP1 TLR3 CSK COL6A1 NR4A2 TNFSF13B IKBKE CALCA TNFRSF13C ATP7B IL6 ATXN1 SLC25A22 TXNRD3 RSAD2 TNFSF10 MAPKAPK2 ITGA4 LAG3 EHF INPP5D EGR1 ADAR PDGFA CDKN1B USF1 TREX1 LY75 EIF4G2 SLC17A5 UBA7 SNRNP70 IFT122 ETV6 NR3C1 IL3 AGRN IL7R AGPAT4 UVRAG CELF1 MYB TBX21 BCL11A CDK5 TFRC CD27 PKD2L1 CFLAR CASP9 SH3BGRL HLA-DMB RELB RAF1 CCR10 RFX5 TXNIP NEDD9 IL20RA CD44 ZBTB16 STAT6 SUB1 TAPBP PIK3CD CTLA4 MBNL2 NOD1 CDKN2A UCP2 POLD4 CD274 PSMB8 IRF2 CCL2 CD6 NCSTN PER1 GNAS STAT3 MYO1A SP140 IVNS1ABP HLA-DOA GALT MBNL1 DAXX CCR4 JUNB DHX58 EDARADD IFNB1 TBK1 DDR1 SKP1 GALNT6 ALOX5AP NOD2 CALM2 FYN FLT3LG RXRB RIPK1 NOTCH1 HIVEP1 HLA-B EHD1 FOXP3 ISG20 BHLHE40 LMNA UBE2L6 IFIT2 MAP3K5 CDKN2D IRF1 TLR4 GATA3 CD40 GRB10 IRS1 TFAP2A ANXA6 FOXE1 ITGA1 FAS HLA-DRB1 PON1 RUNX3 NFYA LY86 PMEL DUSP1 LCK HSPA8 S1PR1 HLA-DMA ID1 PIK3CG LAP3 IRF5 EIF2S1 PTGER4 TRIM21 HLA-A MYD88 CXCL10 ITGB7 CD38 IFIT3 COL11A2 RIGI PIK3CA ST3GAL4 ART3 WNK4 WARS1 CAST RPE PLXNC1 KIFC1 NLRP3 STAT5A FGL2 TNFSF14 CD2BP2 CD200R1 GAPDH RUNX1 ARF6 IL15 LIF CCL3 PRDM1 TIPARP BIRC3 AKR1B1 ARID3B CD37 IFIT1 IFIH1 NFKB1 HIVEP2 PTMA GTPBP1 CHRNB2 MT2A UNK B2M PYCARD P2RX7 DPYSL2 MAL EIF2AK2 GBP2 MARK2 DAPK1 RNASEL FOXP1 SHH AIF1 IL12RB1 PTPN6 IRF7 PTK2B MAP2K3 DYSF CELA1 CSF1 DCLRE1C PARP9 FMR1 USP18 ALCAM HLA-C CADM1 PSME1 BCL6 CTRL MAZ SCARB2 SOD1 CD74 CD47 SOCS1 ACD IL1RAP PSMC5 ERAP2 TNFSF13 LMLN FBL CASP1 PSMB9 USO1 TCIRG1 DAPP1 ISG15 CIITA CXCR4 TAP1 OGFR IRAG2 PSMB10 NFKBIA CCND1 CCND3 ST6GAL1 NR3C2 HIF1A MAT2B MBD4 ZAP70 IL2 MX1 STAT1 PIK3R1 SMAD4 IL27
